Paper: PMC10241955
Source: Rummagene, which extracts columns of genes from supplementary tables. Genes are given as human symbols even where the study used another organism, and not in the table's order.

Column: 41416_2023_2256_MOESM3_ESM.xlsx-北川先生_定量結果-Symbol
Caption: Supplementary data 1
Genes (341): ACSS2 NSDHL IDI1 GNPDA1 NDUFB4 DGKA MTMR6 ATP6V1H GBA1 DHFR MDH1 TALDO1 AKR1B1 NANS LDHA UQCRFS1 EPHX2 ACACA TXNRD1 AGL COMT GOT1 COLGALT1 CRYL1 DLST PLA2G7 GUK1 ATP6V1A NDUFB10 GPT2 GFPT2 CYB5R3 POLR2F HADHA AK2 BCAT2 PAPSS2 AMPD2 IDH3A UQCRC1 CBS ACO2 HADH FAH IMPA1 RRM1 ECI1 ADH5 NUDT2 ACP2 NFS1 POLR2G ALDOA NT5C3A GLB1 NAMPT DCXR LPGAT1 GLUD1 PGLS GNPDA2 MTMR1 RRM2B FDFT1 AADAT NT5E ALDH9A1 HSD17B4 ALDH18A1 LARS2 UAP1L1 AHCYL1 LYPLA2 PGM3 PRPS1 PRDX6 ACP1 HMGCS1 ACO1 NDUFS7 ITPA ACAT1 PYCR1 MAT2A PCCB MBOAT7 POLR2E LDHB PFKL HIBADH HEXA PRIM1 NT5C2 UMPS NDUFA9 BPNT1 PYCR2 ACAA1 NDUFB1 ATP5F1A DUT POLR2H ENOPH1 PLA2G4A POLE3 FDPS PHGDH ATIC HMBS G6PD NIT2 LIPA APIP PLOD1 PAFAH1B2 GGT6 GLS PYGB IDH3B DERA HK2 WARS1 BLVRA GBE1 HADHB ATP5F1D HNMT SOAT1 GGH ATP6V1D CTPS1 PRPS2 MIF UROS ATP6AP1 GAMT EARS2 POLD3 IVD NDUFS6 OAT PGM2 PIP4K2C PPAT SORD CKB AK7 BDH2 PPA2 FTH1 NDUFS8 ADPGK UQCRB PYCR3 POLR2L PCYT1A ATP5MG GK NSD2 ACADVL GGT5 ATP5F1B GRHPR ECI2 ACAA2 PLCD1 NDUFB5 PLOD2 QPRT ISYNA1 NME1 ALDOC BCAT1 COX4I1 CTH DCTD PAICS NDUFA8 TKT TK1 IDH2 GAPDH PGK1 BLVRB AMPD3 PIP4K2A INPP1 PGD TKFC ECHS1 HEXB NME7 DLAT ATP5F1C DCK PFKM GGPS1 ADSS2 ACAT2 AHCY AK1 HMOX1 ATP6V1F GALK1 MMUT NUDT9 ME1 VARS1 NUDT5 UQCRC2 MECR ATP6V1B2 ALDH2 GPI SMS ENO1 UGP2 DLD SCP2 AASDHPPT POLR1E NDUFS1 NDUFA3 SMPD4 UAP1 ATP6V1C1 CMPK1 NDUFV1 SUCLG2 PGM1 MPST MDH2 PMM2 ATP6V1G1 TST PSAT1 SHMT2 CS GNE UGDH ATP5PD CBR1 LSS ATP6V1E1 MGLL DTYMK AK3 GPD2 SGPL1 PAFAH1B3 GPX7 HPRT1 ALDH3A2 IDH3G HSD17B10 QDPR LTA4H PYGL GALE ALDH1B1 GMPPA PKM GFUS GLO1 CMAS ASNS IARS1 MINPP1 BCO1 PNP PLOD3 NMNAT1 GMDS B4GALT1 COASY AGPS GPAT4 UCKL1 HSD17B12 ADSL CTPS2 LYPLA1 ATP5F1E MTHFD1 LAP3 COX7A2 GMPR2 NDUFB7 DHCR24 PDHA1 LPCAT1 MAT2B ATP5ME UXS1 COXFA4 SCD HYI PNPT1 ACOT7 MVD NOS1 PHPT1 ATP5PO HMOX2 CBR3 NDUFS3 IARS2 ATP6V0D1 SDHB NDUFA10 PCYT2 NDUFV2 ACADM NDUFA5 NDUFS2 PANK4 SUCLA2 SRM CAT PMM1 TCIRG1 PRIM2 TECR AGPAT1 GYS1 ME2 TXNRD2 PMVK AGK NDUFA6 RDH11 IMPDH1 PFKP UQCRQ GMPPB GOT2 PPA1 PSPH HMGCL ATP4A NTPCR

Column: 41416_2023_Article_2256.pdf-4-Unnamed_0
Genes (11): GNAS BAP1 RPL22 CDKN2A TP53 NRAS ARID1A IDH1 MAP2K2 ELF3 SMAD4

Column: 41416_2023_Article_2256.pdf-4-Unnamed_1
Genes (51): MYCN POU2F2 GNAS RASA1 ATM PRDM1 TENT4B ERBB3 POLE MAP2K2 MUC17 CDH1 NSD1 H3C2 NRAS DDX5 SETDB1 CHD8 RPL22 COL5A1 ARHGAP35 SETD2 GNPTAB BAP1 ZNF483 RIT1 ARID1A DIAPH1 FAT1 CDKN2A ELF3 CARD11 TBX3 CNBD1 TET2 IDH1 MPO TBL1XR1 ERBB2 FOXQ1 PBRM1 CREBBP TNFRSF14 SMC1A EPHA2 NTN4 TP53 SMAD4 APC CBFB CHD4

Column: 41416_2023_Article_2256.pdf-8-ECHS1
Genes (8): DLD MCCC2 ALDH6A1 MMUT MCEE DBT AUH PCCB
